Paper: PMC13664552
Gene lists read by software from the paper's tables and supplementary files (Rummagene). Names were converted to human gene symbols, whatever the organism studied; row order is not kept.

Column: v1.xml-Table_5-Variable
Genes (5): CXCL13, CXCL14, CXCL16, TBXT, TENM1
